Paper: PMC13531685
Source: Rummagene, which extracts columns of genes from supplementary tables. Genes are given as human symbols even where the study used another organism, and not in the table's order.

Column: v1.xml-Table_2-Gene
Genes (83): PAX5, NR2E3, CREB1, KMT2A, CDK5RAP2, ACTB, DLL1, POU3F3, NOTCH2, ADORA1, S100A6, GTPBP1, NOG, CDK5R1, SOX8, STAT3, FLNA, EFNB1, BDNF, IL3, NRCAM, CXCL1, DCX, EGF, MDK, BMP8B, BCL2, SLIT2, CHRM2, GAPDH, HEYL, ARTN, NOTCH1, NEUROG2, ROBO1, APP, S100B, DVL3, APBB1, APOE, DLG4, TH, EP300, B2M, POU4F1, NRG1, DRD2, SOD1, NTN1, SHH, SOX2, MEF2C, NDP, PTN, TENM1, BMP2, PAFAH1B1, NEUROG1, NRP2, OLIG2, RAC1, ACHE, TGFB1, RTN4, ALK, HEY1, NTF3, HDAC4, HPRT1, VEGFA, NEUROD1, HES1, TNR, PARD3, PAX6, NRP1, PAX3, NF1, GRIN1, ADORA2A, MAP2, ERBB2, BMP4
